Gene lists read by software from the paper's tables and supplementary files (Rummagene). Names were converted to human gene symbols, whatever the organism studied; row order is not kept.

Genes (49): ABCA1, ABL1, ACAT1, ACTB, ADORA2A, APOA1, APOE, AVP, BCL2, BCL6, CCND1, CETP, CHEK2, COX5A, CYP7A1, DDB2, ECHS1, EGFR, EPOR, ERBB3, ESR1, FAS, GAA, GHR, HLA-B, IL10, IL12A, IL6, IL7R, ITGB3, JAK2, KIT, MDH2, NCF1, NDUFS1, NDUFV1, NFKB2, PIK3R1, PIK3R5, PRKCD, RB1, SDHA, SDHB, SMAD4, STAT3, TNFRSF1A, TNFRSF1B, TP53, TSC1
Column: CTM2-13-e1143-s001.docx-3-Node
Caption: putative targets of CRT were predicted hit by chemical compounds identified by UPLC‐Q‐TOF‐MS (Figure **S1**)  Supplemantry Information  Click here for additional data file

Paper: PMC9975455
